Paper: PMC8364696 (part 2 of 3)
Source: Rummagene, which extracts columns of genes from supplementary tables. Genes are given as human symbols even where the study used another organism, and not in the table's order.

Column: 12864_2021_7909_MOESM5_ESM.xlsx-Sheet1-Gene
Caption: type groups in the Human Blood Atlas are found in the supplement (Tables S4, **S5**)  Additional file 5: Table S5. IEI Candidate Genes with Average in DCs > 1 TPM Filter
Genes (1455): PPM1G ABCA7 HDAC2 NCOA7 SIL1 CMTM7 MAP4 ANXA1 DUSP7 ZNF140 TAF1B RAD51B CDH23 ARHGAP31 TNFRSF10B ZNF155 ELF1 UBE2H BLK ZNF613 GLIPR2 ARB2A GSK3B FLT3 RGS19 BIRC3 MAPK14 MLH1 ZBTB20 SCAF11 H2BC3 MAML3 PARD6A ST6GAL1 RPL13 DNAJC5 MYBL2 SLC2A1 EIF4E BCL11A FNBP1 KLF6 GTF2H1 CDK11B ATF2 PGK1 MAX PRKAR2A TAB1 PSEN1 AKT2 DHX58 NME7 ITGAX CCAR2 PSEN2 GOLPH3 UHRF1 EP400 STAT4 CAMK2D MCC LDLR IL15 UBC NFIA DNAJA3 TGFBI TRIB3 OSBPL3 ZNF33B IPCEF1 NPM1 TNFRSF8 NQO2 DTNBP1 GPR141 S100A9 CLIC2 ZNF79 RASSF5 RCC2 OSBPL8 MGRN1 ATF1 HLA-A SORBS3 KAT5 XPA IKBKE EARS2 SMURF2 SLC8A1 DIS3L2 ARHGEF7 XXYLT1 CD2 GADD45B GORASP1 RCN1 FILIP1L PTPN1 TBC1D4 ENPP2 ASAP1 SH3RF1 GATAD2A ECE1 HLA-DPB1 DTX3L MGLL PIK3AP1 SNAP47 ACTR2 LATS1 STAT6 TXN EFHC1 PIN1 FOXJ3 IFIT3 MAPKAPK5 CCR7 RBMS3 S100A6 AXL TIAM1 STRADB CDC37 JMJD1C NBN CTSL LCP2 RB1 RBM47 ETV3 ZNF655 TNFSF13B TAOK3 UBE2N RSAD2 GNA15 MAP3K3 PWP2 IL1RAP FCGR2A BIN1 CHD2 IQGAP1 RHBDF2 GPD2 KDM2B BTG3 DAXX BCAS3 PSD4 CHEK2 YWHAQ PIK3R5 CALM1 UVRAG FAM78A GSTP1 SQSTM1 IMMP2L GAB2 NR2C2 DUSP5 DOCK10 MOV10 PTAFR SYK DIABLO RAD18 AFF3 USP10 MYO9B FES CSK PLEKHA2 EI24 ARHGAP15 STK40 COP1 PRKAB1 RARG CCR2 CTSB KIF2A RUNX3 STOML2 FOCAD ITGAM PDK2 VAV1 RPA2 BIK DAAM1 ELMO1 CCNG2 TDP1 MAP3K11 DNMT1 LIMS1 YWHAB PLAUR PPP2R5D RNF213 ACTN1 RNF144B SMAD3 PDIA3 UBR1 ZNF84 HLA-F RPS6KA5 HSF1 RPS6KA1 ERBIN FTO ATR CCDC88C FOSL2 PPP2CA UPP1 RACK1 STK17A GAPDH TIPE1 POU2F2 FDPS CAMK2G TRAF5 PHACTR4 IRF5 ZNF81 GNB5 RFX3 ENTPD1 SESN1 PTP4A1 SULF2 SIGLEC10 GNG2 UIMC1 BIRC2 SIVA1 STAM2 CCNY TSPAN3 YWHAE LAP3 CDC42 FNDC3B LTBR CCNG1 NF2 HMOX1 TLR4 DOCK5 PELI1 TTC1 PPP5C ARID5B PTPN6 ATL1 NDRG2 LGALS3 PIAS4 MTHFR TP53I3 CTNNB1 GNAQ ZFP36L1 DERA TRAF6 VPS13A FCER2 CDH1 GLRX STK38 GZMB AHI1 TICAM2 MRE11 VGLL4 ENOX2 WNK1 APP RAB3GAP2 POU2F1 PLAU ZNF764 CLC DPP4 CBL JUNB ANKRD44 RRM1 NCOA3 MAP4K4 MCPH1 TXNRD1 MED14 FOXP1 STAM ZNF550 KEAP1 SEMA4D SPI1 S100A4 RBMS1 ATF3 TMX3 PPM1A NFATC3 CDK2 ZNF222 MAP4K5 BCAT1 EZH2 RIPK3 METTL8 RIGI CDC14A RAP1GAP2 HLA-DRB1 MAPKAPK2 COPS5 AURKA HLA-B HM13 TAGLN CD74 RNF216 RREB1 NR1D1 HDAC1 VOPP1 PIM3 PA2G4 RTN4 TRIM21 PTPRJ RAP2A CCDC91 APEX1 ZC3HAV1 HGF VCP CLEC16A PTMA MAPKAP1 NEK9 FBXO5 TCF7L2 MACF1 SYNE2 GSTK1 PLA2G4A AKAP8 MYOF KMT5A CDKN1A TNS3 PAK1 KPNA2 HLA-DMA VHL ZNF786 PTPA HPCAL1 RHOF TLR2 RASA3 TBCA CDC42EP3 BTN2A1 JUND CDKN3 RASSF4 RAD50 PKIG GCLC IGFBP3 E2F4 MAP3K4 CEP128 SFSWAP TNFSF10 HHAT GTF2I GRK5 VCL ZNF235 TCF12 NFYC NOD1 SMC1A TLE4 KDM4C CHD9 MRPS27 SCAPER ST3GAL1 CRADD IFNLR1 EPSTI1 DBI NIBAN1 PEA15 HIVEP1 ITGB1 HDAC9 TLN1 PIK3CG RNLS MAPK7 USP7 EPB41L3 HSP90AA1 GSAP EXOC4 ACTA1 DUSP10 DAPK1 S100A11 HMGA1 ZMIZ1 TUBA1C MKNK1 TRIM28 AFF1 ATP6V0A1 ZNF425 VAC14 ANK3 PRKAR1B OASL ZNF343 FER ZNF589 ALCAM CALM2 TBC1D14 IGF2R VMP1 USP34 PLB1 CDKN1B EPS15 BANP TAX1BP1 SP3 CDKAL1 ITPR2 PLAGL1 MAP1LC3A GRB2 RUNX2 SGK3 PRKRA WASL SOCS4 ZNF148 SND1 MAP4K1 PIK3CB TLR1 CASP2 LTB EDEM2 NINJ1 SLC6A6 MAVS SMG1 ALOX5 SMARCA4 NHERF1 G3BP1 NFAM1 FLNB MAP4K2 TBC1D5 ERC1 CUL1 CSNK1A1 CCR5 SH2B1 MSC TKT NDST1 OTUB1 TRAPPC9 GNAI1 PDK1 EMC2 RANGAP1 RAP1B CDK5RAP2 MAP3K20 FOS FLNA TP53INP1 RSF1 APOBEC3D CSNK2B CSF1R PRP4K CD247 SEPTIN9 H2AC20 PDE4B RICTOR FCHSD2 MAP3K5 PTPN18 SDC4 VWA5A SESN2 RRAS MAP2K6 EIF2A RAB31 UTP14A FPR2 PRKACA CDC6 PSMD1 SCHIP1 BMAL1 PCK2 MAP3K1 EHD1 CUX1 FANCG HMGB2 DST APOBEC3F CTNND1 CYRIB ADAM15 PTPN2 RPA1 NFIC EIF4EBP1 ZNF585A GNA13 CD58 SOD2 HCFC1 GMDS PHB1 MAT2A UBE2I EIF2AK2 ZNF41 QTMAN TOX2 RBM19 PRKAA1 CD14 RERE DSE CD4 DNAJB12 BTG2 ITGAL PSMB9 RHEB MCL1 EGLN3 NCK1 TLR8 RPS3 GPR146 RBBP8 KLF2 PLCB4 NFKBIZ ARHGAP10 PIM2 MAP2K5 SRGN SMAD1 USP9X CDC25B CREM BAG1 FYN ADAR CASP1 TRIM25 TBP FGR RPS24 MAF1 BACH1 KLF4 SUB1 SPATS2L BNIP3L AMBRA1 SNRK ID3 CPQ CXCL10 ACER3 ITGA5 TRAF4 PTK7 PARP14 MYH9 SIRT2 DDX60L MGAT1 RBX1 LMNA PDGFA NSMAF PPFIBP2 EVL ZNF417 FCGR1A COPS6 ARRB1 SMC3 CSNK1D AHSA1 GIT1 SGMS1 DTWD1 HDAC6 CASP3 RAD17 GNB2 PRKAG2 ERCC5 RPS6KA2 FRMD4B TBC1D31 PTPN12 BST2 ELP1 WASF2 ST7 ELAVL1 PDE7A SNRNP27 HDAC4 BNIP3 USP1 KLHL6 SCMH1 SMYD3 NEK6 NKIRAS1 CYTH4 KRAS RPS6KA4 CSNK2A2 RPS19 KPNB1 PLSCR3 PYCARD FBXW7 INPP4A CCND3 PHACTR2 ATG7 SRPK1 USP4 ARAF STK11 MAPK1 AIM2 TNIP1 CD5 KLF7 DDB1 CD33 CYTH1 HDAC3 ATP13A1 RPS6KB1 EML2 DYM EEF1A1 FUS SGK1 MRC1 AMPD3 HLA-DRA DUSP22 FNTA DUSP11 PLK3 RGCC ARHGEF10L HERC1 CSGALNACT1 ARHGAP25 H2AC17 KDM1A LAPTM5 DRC8 CRK PPP1R15A MVP RNF11 GRN KRT8 TBXAS1 PTPN7 LYN MRTFA TLR5 IL18 PARK7 ZMYND8 SIRPA ICAM4 LIPA NCBP1 TSC22D3 GALNT10 SPIB SOCS6 PSTPIP2 GNAI3 CASP6 OAS3 ACP1 MED28 FBXO11 PLSCR1 TFEB MOB1B RFTN1 PPP2R1A MAN1A1 CTBP1 MAPK8 TERF2 ZNF200 TNIP2 GPX1 HS1BP3 PDPK1 MTSS1 FBLN2 ATF4 DAB2 FEN1 FDXR GRAMD1A ELF4 PPP1CA ELK1 ETS1 ANXA4 FNIP2 PAK2 ROCK1 MRPL27 NFATC1 LTK ANKRD11 CTNNA1 RIPK2 PPP1CB TCEAL1 CCRL2 NUP153 ANP32A ARID3A KHSRP ZNF23 CRKL TIMP1 IL4R POLD4 C5AR1 HK2 NR1H2 PTK2 CCR3 PPARA TERF1 CD68 HNRNPUL1 RAD9A SHC1 CDK16 DBNL HLA-DQA1 FLI1 TNFRSF21 ATG4C ANO6 IL15RA KTN1 AP3S2 GBP1 ERCC1 HNRNPU HIF1A YWHAG EIF2S1 FAF1 CCDC6 ETV6 IFITM1 MED16 SPTBN1 TSC1 IRF2 PPP2CB MYLK RAC1 SUSD1 EXOC6 ING1 LRRFIP1 CD47 FGGY KAT8 IFIT1 SMAD2 CDC7 DHRS3 CDYL FBXW11 TRAF2 TLR10 TLR7 TSC2 RHBDD2 TNFAIP8 ZNF230 ARHGAP24 MAFG TRIAP1 GAS7 FAS MAP2K1 PRMT5 SYNE1 VIM PPP1R14A PRKCB BLVRA ACTA2 HNRNPM PECAM1 CISH GPR132 PPP3CC RHOG PGPEP1 DENND1A CASP8AP2 ZNF596 RRM2B ARRB2 SSBP2 ZNF263 VAV3 CDKN1C PER2 LY96 PIAS1 PFKFB3 ADRB2 CASP4 PTTG1IP LRRK2 THAP12 PIK3CA PXN PRKCH ZFP36 HLA-DOB PPM1D ZNF669 BECN1 TACC1 SMPD3 TBC1D1 B3GAT3 EPS8 DDB2 NOLC1 HCK SNX8 CDC42SE2 CKS1B IL13RA1 MARCHF1 NRG1 NRAS DUSP1 PPP2R5A IFI35 PLEKHO1 MOB1A LIMK1 ST3GAL2 SNTA1 PIK3C3 APH1A LHFPL2 INTS7 KHDRBS1 NMI PLCB2 XAF1 AUTS2 AKT1 CD44 RPS27A SUMO1 RDX DAPP1 GM2A GLS MED4 TNFRSF1B NRP1 VEGFB PCNA PLAC8 EPB41L2 ARHGAP1 ZNF169 KLRK1 PRDX1 CTSG STK24 NAA35 TXNIP CEBPA ERGIC1 RABGGTA ARHGAP26 PMAIP1 SP140L ZNF337 PPP4C TYROBP PTK2B ERAP1 SAMSN1 FRS2 PTPN11 USF1 ADORA2B HLA-E OGG1 YWHAH AHNAK HSPB1 GRK6 PIAS3 BTN2A2 MAP3K2 HNRNPL LITAF GPATCH2 BHLHE40 SIRT6 OLR1 ERN1 GNA11 MCM7 CSNK2A1 CEMIP2 HMGN1 TLR9 ZNF227 RIN1 HLA-DPA1 ELP3 PEBP1 HOXA9 CD36 KLF11 PACSIN2 CDK5 RAF1 RPL10 S100B CFLAR S100A10 CTCF ADAM19 ICAM1 MYCBP2 PNPLA8 VDR FAM13A GALNT2 ACP3 BARD1 NR3C1 PLD2 ZNF181 PMP22 AIFM1 PIM1 BCL2L11 MITF PTTG1 MAPK3 DDIT4 HK1 ZNF254 DVL2 PML FAM111A PPP1R2 RAPGEF1 CREB1 ARHGEF2 SH3TC1 RACGAP1 PPM1B VASP SQOR ZEB2 RPL39L PKN2 HNRNPR STK3 OXSR1 SH3BP4 GAS6 ITGA4 DIAPH1 ZNF567 NUCLEOLIN SLC25A37 LIMK2 WARS1 RPS6KA3 HLX ARHGAP5 FCER1A GABPA MPZL1 PLXNB2 RXRA PNKP PARP9 RIPOR2 DPM1 ERCC6 TUBGCP5 HSPD1 GAB1 CD180 ZNF670 KCNK1 MKRN1 MBNL1 PTPN22 THADA CAT F8 SERTAD1 ZNF184 RCHY1 ADD3 SP1 VPS33B BTN3A1 GFI1B NOTCH2 PPP3CA ZNF418 CELF1 EIF2AK4 ZNF689 TBL1XR1 ZNF331 MGMT CDK6 VRK1 DNM2 ASCC3 APC SLX4IP MEF2D RUVBL1 ETS2 RHOA SNCA PPP1CC SPIDR RBPJ CD86 SLC37A1 TP53RK USF2 RBL1 IFITM3 ARIH2 DUSP6 BCOR GRK2 ZNF268 KHDRBS2 FURIN PHACTR1 HTRA2 XRCC6 SUGT1 IL3RA GPCPD1 BRD8 TGIF1 PKN1 MCM3 DCP1B TRIP6 DPYD CD83 XRCC5 TOP1 MKNK2 GADD45A SEMA3C BAK1 GNAI2 CEBPD TLK1 CCNB1 CHN2 APOL6 EIF3H SEC14L1 DOK1 PPP2R5C CD82 TAB2 DNM1L FYB1 HLA-DRB5 PPM1J DIPK2B CREB5 GSN DPYSL2 SP2 HBP1 ILK FKBP5 PTPRE CDK4 YBX3 BCL6 NLRC5 ZNF721 WASF1 TFDP1 DAPK2 NAIP NFYB GRAMD1B MX1 ESYT2 IL1B PRKAR1A IFI6 KYNU CCM2 VCAN UTRN ARID1B ACSL5 ARHGDIB EPHA2 MARK3 PCBP2 RAN ITGB7 RASSF2 RGS16 PARP1 ID2 OGT FOXO3 XPC EZR ISG20 ALOX5AP ACVR1 MBP MAPKAPK3 CCL4 SLA UBA52 NABP1 GPR107 NEK7 ECSIT CTSD P2RY6 FHIT SH3BP5 DDX50 PGS1 TP53BP1 BTRC TNFRSF10A ARFGAP1 DUSP3 ARID1A PPP1R12A CAST CAPN2 UBE2L3 ZNF124 XPO1 STAT5A OAS2 INSR ZNF267 NR4A1 CAB39 CD48 RB1CC1 SELPLG FKBP8 CDC50A CHST15 PPP1R9B SKP2 TNFRSF10D TPCN1 NCOA1 BCAP31 PON2 TUBB IQGAP2 OSBPL9 DAP3 SIRT1 ARSG PIP4K2A PKM RARA CD93 MPRIP TNFSF8 S100A2 METTL9 CAPN1 CD226 SERPINB1 ABI1 RUNX1 PANK2 CCNK BAD EIF4B CFL1 CDK9 RAD1 TCF4 PPP2R2A ARHGEF6 FCGRT HMGB1 ITGB4 HNRNPK RCAN1 CANX NEDD9 DEPTOR HLA-DMB ARHGEF3 NME1 ZNF354A TNFRSF10C E2F3 TRADD BCL2L1 CDK7 BST1 CD22 IFI16 CMTR1 NDRG1 MDM2 AEN DENND3 PIK3R4 SH2B3 MSH2 TRAF1 RPS27L EIF4G2 FKBP1A IQSEC1 MYC MAP2K4 RAP1A PPM1M RPS6KB2 RNF8 TENT4A TNRC6B ZNF879 PTP4A2 FRYL MAP2K2 STK10 FCER1G IDO1 TLR6 NUMB RALBP1 INPP5D UQCC1 CCL5 FMR1 EIF2AK1 DAPK3 CBLB STEAP3 SPECC1L ANXA2 ULK1 PLXNC1 RIN3 HIPK3 HLA-DQB1 RXYLT1 NTM KDM5A MAD1L1 MED15 TAF1 CCNH NFYA ZNF107 HAMP ASH2L TNFRSF11B MDM4 MTOR CASP7 PFN1 MAP3K7 BTN3A2 ZNF333 NCK2 NUP210 MICAL2 SERTAD2 CDK12 MAP3K8 UBE2F CTSH UBB IRF1 CUEDC1 TSPAN14 CCND2 SMCO4 AEBP2 BTBD1 POLA2 IL16 GNAS NQO1 ZNF599 HLA-DOA CEP85L VPS53 MAP2K3 H2AX ADCY7 RASSF1 OPTN NSD1 PPIA SCARB1 BID PRPF40A TPD52 STAG1 CALR PREX1 HLA-DRB4 CYLD BAX RECQL5 PROC CSNK1E PARP10 BMI1 CCDC12 BORA PAG1 CMKLR1 DTNA PIEZO1 RASGEF1B ZNF302 PLK2 VRK2 FBP1 HSP90B1 HSP90AB1 ZNF419 BTG1 CCR1 EP300 KLRD1 ITPR1 YWHAZ APAF1 CSRP1 ZNF226 CDKN2C ELL LASP1 CD244 MEF2C MPG RPS6 MCTP1 PDLIM5 AKAP13 BCL3 NIN CASP9 JAK2 TOLLIP YY1 MR1 CDC34 VPS8 DMAP1 NUAK2 FOXN3 PTPRA LPP SIAH1 PPP6C LIMD1 BCL2A1 ZNF529

Column: 12864_2021_7909_MOESM7_ESM.xlsx-Sheet1-Gene
Caption: in the Human Blood Atlas are found in the supplement (Tables S4, S5, S6, **S7**)  Additional file 7: Table S7. IEI Candidate Genes with Average in NK Cells > 1 TPM Filter
Genes (1426): PLEKHG3 DPYSL2 GTF2I PTPN6 GNA15 GSN BANP SPATS2L SEMA4D MAPKAP1 KLF11 ATF4 SLX4IP MACF1 ETV3 ELMO1 EXOC4 FNBP1 SERTAD1 OASL PTPRA SMG1 FLT3 MYO9B PPP1CB STOML2 TNIP2 HMGB1 ZNF107 PPP1R14A SLC25A37 FOCAD DNAJA3 HDAC1 ZNF496 CCR1 BIRC3 RAPGEF2 PRKAB1 CD58 PRKAR2A RANGAP1 PSEN2 SIL1 DBNL GPATCH2 UBE2L3 PURA KLF2 ADAM15 CDC7 TNFSF13B RAP1A MAP4K5 LDLR BIRC2 NDRG1 KIF2A EIF2AK1 RICTOR HLA-E CCR2 NQO1 ENC1 TBCA CD82 PRR5 POLA2 BTRC SPIDR RPS6KB2 GLRX ERCC1 RNF11 PIK3CG ANO6 RXYLT1 GCLC RAP1B TRIM56 RPL10 HIPK3 VMP1 ELAPOR2 NABP1 TYROBP IFITM1 CAB39 PPFIBP2 ILK GRAMD1B PTP4A2 ZEB2 GBP1 UBA52 DTNB IFI35 DNM1L AURKA TUBGCP5 DDX50 ZNF407 HNRNPUL1 ITGAL MLH1 SELPLG EI24 TRADD IER5 DDX60L VPS53 PPP2R5A TP53BP2 CD247 FANCG ACP1 ATP13A1 GATA3 RASSF2 ESYT2 AEN GOLPH3 SYK S100A10 TERF2 ID2 STAT4 FMR1 MKNK2 G3BP1 DNAJB12 PPP1CC E2F3 FDPS CCNE2 BCAP31 TBC1D1 HDAC7 PRDM16 PTPRJ CDC42 MVP HTT USP34 CDC37 PPIA WRN RIPK2 HNRNPM PPM1M MAP4K1 RALBP1 FDXR SYNE1 TPD52 USF2 PDGFA MAF1 PLCG1 S100A4 TYMS DIS3L2 PYCARD ARHGEF7 TRAPPC9 CDKN3 STK3 NINJ1 MAPK13 RAP1GAP2 RFTN1 FKBP8 ACTA1 SOD2 IKBKE VASP CELF1 GRK2 BNIP3L RABGGTA CTSG ZNF529 CASP1 MAST4 USP1 SIRT1 CHMP4C XRCC6 MAPK14 HOXA7 CKS1B SKAP1 PARP10 RAPGEF1 PTMA TFEB ATP11C MGMT JAK2 HLA-DRA RPS6KB1 HBP1 GORASP1 BIN1 CD48 ZBTB16 CSNK2B CLEC16A RIPOR2 CDC34 SNRK MEIS1 PPM1G IRF1 ITGB7 NDRG2 PML PPP2R5D HLA-A ZNF124 ACVR1 VRK2 DDIT4 CSRP1 TFDP1 SORBS3 RCHY1 KPNA2 EPS15 BTG3 CEMIP2 MAT2A GFAP APOL6 RHOF JUN EHD1 SP3 CYTH4 IL18 SRPK1 S100A11 DPYD NKIRAS1 FZR1 TAF1B ZNF585A PPP1R12A RSF1 S100A6 CSNK1D ABLIM1 FNTA IQSEC1 TRAF1 ZFP30 NOTCH1 ZNF148 KHDRBS1 DLL1 ITGA4 UBB TNFSF10 WASF2 NOLC1 MYH9 NBN LAPTM5 PPP1CA NFATC3 RYK DNAJC5 CFL1 NUCLEOLIN FOXJ3 ARHGAP5 XPO1 H2AX GNAS SP1 OPTN OGT MAPK3 NQO2 MARK2 YWHAH TMX3 CCND3 BLVRA GNB5 TRIB3 TSC1 USP4 TAB1 HSF1 IL15RA RUNX2 PTP4A1 ERBIN GNAI3 ACTA2 HLA-DPB1 HDAC2 ZNF302 PPM1D CAPN2 ING1 CDK4 BECN1 MAP3K7 JMJD1C PIK3R5 MGAT1 BIRC5 MAP4K2 LRRFIP1 PRKD2 NFIC RAN HSP90AA1 ARRB1 SGK3 DNMT1 AHNAK PHACTR4 RAD50 DUSP11 CUX1 ITGA6 CASP2 NHERF1 ZMAT3 PLCB2 RFX3 MED4 SMG6 LIPA PPP2CB HM13 SOCS1 ERCC5 TNFRSF1B MAP2K3 SUSD1 SLC12A4 RPS6KA3 SMC1A TLR1 NAA35 ITPR2 CABLES1 KIT LTB BTN3A1 ZNF23 SPIB HDAC9 CCL4 MAPK10 KLF7 PRKAA1 SPTBN1 ELL RCN1 DUSP3 CDK5RAP2 PLEKHO1 HLA-DRB4 CD14 DUSP7 NME7 DHX58 NOD1 PLSCR3 FRS2 CCAR2 RHOA HS1BP3 DIPK2B AFF1 PARP14 ANK3 CAMK4 HDAC3 RBPJ STAT6 CASP9 KDM4C ZNF418 ST3GAL2 FBXW7 PXN LTBR CASP6 PPP3CA ALOX5AP EXOC6 ZC3HAV1 PEBP1 EARS2 ATF2 TMEM204 RGS19 AHSA1 HNRNPU RAD51B KDM1A TSPAN14 EPSTI1 AFF3 EIF2A LDB2 GIT1 PWP2 SCMH1 PSTPIP2 TCF7 WARS1 PELI1 DOK1 ZNF721 TNFAIP8 OGG1 ZNF589 VCL GNA13 SKP2 TNFSF8 IFIT3 FYN VAV3 DERA TRAF2 SEC14L1 HMOX1 FGR ZMIZ1 ATP8B4 PGK1 BORA ADCY7 LIMS1 HMGA1 DBI PPP5C CDC42EP3 DUSP1 DTWD1 RNF8 RPS27A EIF2AK4 RPS19 YY1 NME1 SERPINE1 ARHGAP25 BRAF UST EIF3H HSPB1 CD47 BTG1 ABCC4 PKIA MAPK7 PIK3R4 ZNF343 VCP VRK1 FYB1 TBC1D31 ZNF19 CD86 HLA-DQA1 VPS8 RACGAP1 CFLAR TCEAL1 ELAVL1 SRGN MAP2K1 RHOG CDK1 TRIAP1 PTK2B RAD1 NR1H2 TIE1 PMAIP1 VPS33B LITAF TEC EVL FBP1 LATS1 ACTN1 KPNB1 TP53RK FES MDM4 MARK3 UBE2I EMC2 ZNF425 GSTP1 CANX NR3C1 LRCH1 DHRS3 NEK7 NCBP1 SEPTIN9 ZNF567 SYNE2 CISH EIF4B MRPS27 H2AC17 CHKA RIGI PRDM1 ELK1 STAG1 LYN MCL1 PIAS4 DTNBP1 ARIH2 CDK6 CD226 GALNT2 GZMB RAD9A EIF4G2 CREM BACH1 PPM1B ATR ACTR2 ZNF778 OAS2 INPP4B ZFP36 NCK2 SNAP47 ST6GAL1 EIF4E ARRB2 SMURF2 CHD9 PTPN22 HLA-B ELP1 PIK3CA KAT8 ZNF12 TACC1 EIF2AK2 ZNF670 CHUK KRAS DYM RASA1 SIRT2 ARB2A RRM1 TBC1D14 KEAP1 CCNB1 FTO AIFM2 SPECC1L CD36 RPL13 GSTK1 MOV10 TTC1 CDC6 USP9X RHEBL1 NFYA METTL8 AXIN1 AKAP13 RASGEF1B RBM19 NLRP2 SP140L IFITM3 UQCC1 YWHAB GNB2 ENOX2 GPCPD1 FER DTX3L PPP1R9B BACE1 MPZL1 ARHGAP10 S100A9 GAPDH VGLL4 RNF216 PLXNC1 SQOR PTPN11 CSNK1E JADE2 BCOR TSC22D3 DMAP1 TGFBR3 TRAF4 NFYB MAP1LC3A YWHAQ SQSTM1 VEGFB ITGB1 SESN1 BTBD1 DAB2 PPP1R2 PPP1R15A PDPK1 RAD18 GALNT10 ZNF140 PKIG HTRA2 NRAS CPQ IMMP2L COPS5 CCL5 TDP1 AP3S2 TBC1D2B KLRD1 RRAS2 ZNF41 SNRNP27 RBX1 MAP3K1 PSEN1 HNRNPR RASSF4 GSAP MCM7 ARHGDIB RASSF5 TP53INP1 DCP1B MAPKAPK2 RAB31 CASP4 PHACTR2 MPRIP SIRT6 ITGA5 GTF2H1 CDK11B SVIL MGLL PLD1 EDEM2 STK40 PIM1 PPP2R1A BAD RUNX3 STK38 ASCC3 CDKN1B ZNF84 RREB1 DENND3 CDKAL1 SIAH1 TAX1BP1 NSMAF ERGIC1 KMT5A RARA PTPN12 DUSP10 SH3BP5 PLAUR PDLIM5 CTNNB1 RCC2 MAP3K8 MAP3K2 CDC42SE2 COPS6 ERN1 RBBP8 DNM2 EML2 RACK1 PDE7A RRM2B PTPN18 KLRC1 ZNF669 BTN3A2 BTN2A1 UBR1 FAF1 VHL HMGB2 FRMD4B TLN1 XAF1 INTS7 SSBP2 XXYLT1 TENT4A CSNK2A1 PFKFB3 EEF1A1 RALGAPA2 GRN CALR TPD52L1 DAPK3 IFIT1 MTOR APOBEC3F RHEB AIFM1 CHN2 RSAD2 FLNB KLHL6 KLRK1 PARD6A EPHA4 RASA3 TNRC6B CALM1 RNLS TAF1 RAC1 NCOA2 MYCBP2 DUSP6 FURIN IL3RA ARID5B CREBBP JUNB HCK MPG FAM111A PCBP2 ST3GAL1 DENND1B AXL CTSD CMTM7 RHBDF2 CDYL DAXX FKBP1A ZNF79 SMCO4 CHEK2 APH1A VPS13A TBX21 TRIO SIPA1L1 RIN3 ISG20 MAP2K4 EGLN3 GAS7 STEAP3 ZNF267 ARHGAP15 ABI1 FOS ICAM1 MDC1 PDK2 YWHAZ ERCC6 KAT6B SGK1 ATG4C TRAF5 RUVBL1 BCR MED15 PIM2 MKNK1 IQGAP1 TOPBP1 IL15 APC CDC20 MAVS AUTS2 NIBAN1 RPA1 TRAF6 ZNF596 NIN TXNIP PRKCQ EP300 MSH2 PCNA ANP32A CTSH GNAI1 KTN1 GAB1 PANK2 IL27 MITF CRKL ADAR STAM OSBPL9 PIK3AP1 WEE1 STRADB GADD45B NUMB BCL3 BAK1 ZNF337 AREG STK10 TAB2 PARP1 PDE4B CREB1 ARHGAP1 DYRK2 SOCS2 CDK9 FOXP1 LIMK1 GNAQ ASH2L CAPN1 ARID3A NFATC1 PLK2 MTSS1 S100B SLA GRB2 SP2 PAK2 CDC50A PAK4 HCFC1 DPP4 RBMS1 TIPE1 STAM2 PSMB9 RPS27L PA2G4 PNPLA8 MAML3 MAN1A1 TXNRD1 WASL TSPAN3 GPX1 CCNY PON2 CBLB GADD45A H2AC20 CCDC88C P2RY6 ANKRD11 GNG2 HPCAL1 BCL6 KHSRP POLE XRCC5 ABCA7 VOPP1 CYTH1 HNRNPK VAV1 ELF1 MAP4K4 PCK2 GRK6 PTPRE ADD3 ZNF235 NR2C2 CD2 ZNF599 NCAM1 CCDC12 CDC14A RPS3 GM2A FCER1G RPS6KA5 MCPH1 CCR5 RORA GATAD2A BARD1 ENTPD1 CD33 PEA15 ARHGAP31 POLD4 MGRN1 RB1CC1 CLIC2 SUMO1 RBL1 HLA-DMB MDM2 BRD8 ABCB1 MICAL2 CD44 ZNF689 CD68 RB1 FAS BCAS3 NUP210 TGFBI ZNF81 MAP4 BMI1 RXRA SERTAD2 EZR MTHFR FOSL2 FBXW11 THAP12 PIAS3 BNIP3 ZNF764 RPL39L CEP85L FNDC3B PPM1A ANXA2 HDAC4 MICALL1 POU2F2 HLA-DPA1 DDB2 RARG TLE4 IRF5 HMGN1 PKM GMDS ZNF200 ARHGEF2 PDIA3 TKT PPP2R5C INPP4A DDB1 AKT2 PIP4K2A FBXO11 CSK NFATC2 PARP9 OSBPL3 GRAP2 MATK SMAD1 UBC SLIT3 MKRN1 NFYC SH2D2A CD83 PIK3CB OSM CEBPD CYLD ZBTB20 SIVA1 ARAF ZNF333 PIM3 TRPS1 CD4 TOP1 VIM PHACTR1 CMTR1 MAP3K5 CUL1 EZH2 PAG1 ITGAX FBXO5 PRPF40A MAPK9 HERC1 SND1 TRIM28 TCF12 RDX GRAMD1A TPCN1 CCR7 SLC2A1 BAX ANKS1B STK17A PNKP BAG1 RNF213 BCL2L1 USP7 HSP90AB1 IPCEF1 FCGRT PLCB1 PHB1 ZNF655 CCNK CDKN2C KYNU PSMD1 GABPA ANXA4 LMNA CCNH ACP3 PFN1 PTPN2 CD74 PRKCB GPR132 ROCK1 PGPEP1 GLS PIEZO1 PPP4C NCOA3 TBC1D5 XPC DAP3 MX1 TRIM21 HIVEP1 PTPN7 ZNF419 TAOK3 USF1 FOXN3 H3C3 ZNF619 LASP1 TIMP1 TXK RASSF1 EIF4EBP1 DOCK10 MRPL27 PRKCH ELP3 HLA-DQB1 CAMK2D PPP3CC CRK RAF1 MAPK8 SNX8 IQGAP2 HIF1A UIMC1 CASP8AP2 TOX2 TBL1XR1 MRE11 GNAI2 CCND2 NMI TOLLIP ZNF680 HOOK2 INSR LCP2 SERPINB1 SH2B3 TCF4 SMC3 MR1 QTMAN FKBP5 OSBPL8 PPP2R2A CDK12 RERE TIAM1 PER2 KLF6 TNIP1 BCL2A1 USP10 CASP3 WNK1 STAT5A CDK7 NEDD9 NCK1 PRKAG2 PIN1 RUNX1 MYC MARCHF3 PLSCR1 ZNF263 CSNK1A1 DIABLO PRKCI MAP2K7 LIMK2 ETV6 PPP6C IL4R TLR2 APEX1 RPS6 BCL2L11 RECQL5 ZNF879 ZNF155 GSK3B SESN2 PRKAR1B PTTG1 UBE2N ZNF230 MLLT3 MRTFA MCM3 CCNG2 BTG2 RTN4 DRC8 PTPN1 RPS6KA1 NCOA1 ZNF510 MED16 MAP2K5 ZFP1 LEF1 PRKRA NEK9 NLRC5 NSD1 THADA TNFRSF10B ARSG RALGDS CSF2 PRMT5 FOXO3 HLA-DRB5 ZNF254 MZF1 AHI1 TBXAS1 SNCA APAF1 KDM5A DAPP1 MED14 ZNF33B IL23A MAPKAPK5 TBP DAAM1 UTP14A TRIM25 OAS3 PAK1 ARID1A PKN2 CTCF STK11 IRF2 CSGALNACT1 TLE1 PACSIN2 DAPK2 ACSL5 YWHAE ETS1 HSPD1 TGIF1 MEF2C MOB1A NF2 KAT5 AMPD3 APOBEC3D SCAPER ATG7 SLC37A1 E2F4 NR2F6 FEN1 KAT6A FCER1A ATF1 HLA-F CCDC91 MEF2D ANKRD44 UBE2F MBP UTRN PPP2R2B ZNF613 ZNF550 AKAP8 TSC2 F2R AMBRA1 RPA2 CCRL2 CYRIB PRP4K TUBA1C CD69 BHLHE40 SPRY1 ANXA1 NPM1 PREX1 PGS1 ELF4 METTL9 CTBP1 CDK2 OXSR1 LGALS3 SGMS1 ZNF786 F8 FUS CTSB RPS24 ZNF268 ZNF181 SMYD3 PSD4 FCHSD2 PPP2CA EFHC1 CDK5 TNIK NCOA7 RAB3GAP2 SLC6A6 ARFGAP1 CRADD UPP1 RPS6KA2 CDC25B PLA2G4A CCNG1 MED28 SMAD4 ZFP36L1 ZNF354A ZNF184 ZNF169 MAP3K11 FOXK1 ZNF226 AEBP2 HLA-DRB1 CAT HSP90B1 TERF1 TNFSF4 IFI16 LPP BTN2A2 ST7 CAMK2G PIK3C3 GLIPR2 JUND TNFRSF10A IL16 NOTCH2 SOS1 FGGY PIAS1 EPB41L2 TXN MS4A1 TUBB SOCS4 SMARCA4 AKT3 NEK2 HDAC6 XPA DVL2 MAP3K4 UVRAG FLNA PARK7 SMAD7 CCM2 THBS1 CAST NUP153 LAP3 ERAP1 MAD1L1 NRP1 FHIT NUAK2 RGS16 BST2 SMAD2 ZNF222 VAC14 ARHGEF3 MAP2K6 SAMSN1 CSNK2A2 AAK1 ECE1 CHD2 IRAK2 ARHGAP12 OTUB1 ZNF25 PRKAR1A SFSWAP ZMYND8 PLEKHA2 SUB1 MAPKAPK3 ZNF365 DPM1 KDM2A PKN1 FRYL ITGAM EIF2S1 BCL11A YES1 MAX RHBDD2 RAD17 ZNF331 STK24 INPP5D VWA5A TLK1 PTK2 SCAF11 ZNF417 PDK1 BID CD180 ARHGEF6 MAPK1 HK1 PECAM1 SHC1 CALM2 PTPA B3GAT3 DIAPH1 SOCS5 NEK6 FAM78A ECSIT CLC PRDX1 HOXA9 ZNF227 ADRB2 KDM2B CASP7 ZNF490 AKT1 MAP2K2 RIPK3 IFNG ARHGAP26 PLAGL1 APBB1 CDK16 MBNL1 CD244 DUSP22 FLI1 IFI6 SUGT1 PLAC8 GPR146 MAP3K3 PTTG1IP ARID1B BMAL1 FASLG

Column: 12864_2021_7909_MOESM2_ESM.xlsx-Sheet1-Gene
Caption: genes without available pLIs for consideration of X-linked dominant or autosomal dominant conditions (Table **S2**)  Additional file 2: Table S2. IEI Candidate Genes with high (>.9) pLI Filter
Genes (806): PPFIA2 RPS6KA4 NRP1 GRM7 CDC42BPB MAPK8IP1 ADD3 RSF1 PTPN2 KDR GRIK2 NCBP1 MAP4K1 RBX1 ATP6V0A1 MAPKAP1 NRIP1 KCNN3 FBLN1 CALM1 RPS6KA3 MAP3K8 PPP1CB SOCS6 ASAP1 MYH9 PPP1R12A ATF2 IFNA1 UBE2H CYRIB ARHGAP42 TEAD3 RPS19 BMP4 SCAF11 CMTR1 RIMS1 MACF1 PBX1 EIF2S1 MAP4K5 ATL1 MAP3K3 NR2C2 EPHA4 NTRK2 NXN WDFY3 EHD1 MAP2K2 UTP14A EPB41L2 TGFB2 CTNND2 BCL6 GRIA1 TNFSF13B MAPK8IP3 USP10 MTA1 CTNNA1 BANP CSF1 CDK12 SP1 PHF2 CSNK2A2 TRAF6 FLI1 PTPN12 VASP PRLR CTCF SND1 STX1A NCAM1 PDE4D ZSWIM6 NAA35 SH2B1 TAOK3 ZFPM2 MOB1A NTRK3 ACTR2 MAT2A TSC1 WEE1 MMP14 BECN1 POLR1A GABBR2 ANGPT1 IL13RA1 LMNA HNRNPU ZBTB20 JMJD1C RXYLT1 MAPK8 RASGEF1B ZMYND8 NR2E1 CDH2 ANKRD28 RBPJ ZFYVE9 SIPA1L2 NF1 SMAD1 E2F7 GRK2 JAG2 KLF6 FLT4 ENAH MEIS1 NOTCH2 SLC1A3 PRDM1 GTF2H1 PLK2 CSNK2A1 LCP2 MSI2 TOP1 IRF1 ATP11C OTUB1 ARHGAP5 TUBB DAAM1 FAM171A1 GSK3A CDK5R1 GSE1 PDZRN3 BCL11A FNIP2 EIF4G2 ZMIZ1 YWHAZ ARHGAP32 CPEB4 RPS3 KMT2B PPP2R2B SEMA6A PAK2 PIK3AP1 GPC3 THSD7A ELAVL1 NPAS3 PPP5C ATXN1 DIS3L2 WNT3A CDK16 VAV1 PPM1A ARHGEF12 PTPRA ACTA2 PRKG1 ETV6 TP53BP1 MAP2 TP73 SMAD2 PAK3 JAG1 WASF2 RASGRF1 TRIM28 PTPRD PTK2 ZNF367 CCAR2 HNRNPK GAB2 ADD2 BMPR1B CHUK RICTOR LAMC1 RBFOX3 COPS5 TLR7 SGMS1 WASF1 LIMCH1 PTP4A2 LRCH1 PIAS1 SOX9 RAPGEF4 CXCL8 SP3 CUX1 NFKBIZ NR3C1 RXRA ARHGAP31 PIM3 MYO18A PIAS4 KLF4 FBXW7 PHLPP1 KDM2B ZNF148 AKAP6 MAP3K7 IFNB1 RPS6KB1 RIPOR2 F8 BMP2 NRXN3 PTK7 SP2 DAG1 FBXO11 RNF8 SIK1 FZR1 NSD1 CCND2 ARHGEF6 STAG1 PPP2R2A NRG1 APC STK11 MGAT1 TLE1 LYN LEPR MAP3K1 MAP2K7 PCBP2 TAB2 SPI1 RHEB PTPN6 OSBPL9 PIM2 LIMK1 CDK1 RAPGEF5 KDM2A STAT6 CBLB ZBTB16 SKI NRXN1 CCND3 RYR2 MARK2 NPM1 RERE EEF1A1 ARID3A DAPK1 SIK3 GABPA YY1 KIF2A MAP2K6 CSMD1 SMARCA4 TOPBP1 DIAPH1 CTNND1 FBXL17 MAP3K4 EPHB2 COL1A1 E2F3 SMG6 TFAP2A MAPK1 DST TFDP1 RPL39L EVL CD47 EXT1 CDC14B USP7 SYK NFIB HSP90B1 GLI3 CCNE1 MRE11 SKP2 RAPGEF2 CELF1 KIT STK40 FOSL2 CHD2 MAP1B TERF2 INPP4A FBXW11 CDK19 PSMD1 RBM47 TCF7L2 SSBP2 NEDD4L LEF1 RACK1 CDC42BPA DNM2 HSPD1 FGFR2 AMBRA1 RBPMS RYK BCAR1 TLE4 HDAC6 TBX21 ABLIM1 XRCC5 GRB2 ESR1 TMEM204 E2F1 MITF CCNK PA2G4 INPP5D PDGFRA GTF2I GNB2 TAF1 TERF1 LRP2 REV3L THBS1 PDGFC GIT1 SMG1 SMC3 MAP2K4 ZNF860 ETS2 ERBB4 MET STXBP1 GNAI1 ZNF407 NLK ROR1 NUMBL BCOR FOXJ3 PIAS3 RPL10 CSNK1E FNTA SRF SSBP3 PRKCE MLLT3 MYC HLA-DRB4 PIP5K1C BMI1 NAV2 RPTOR GSK3B KMT5A TRIO FKBP8 ANKRD11 MEN1 PPP2R5D RPS6 YWHAE SQOR PDPK1 CYTH1 TNS3 NR2F2 KCNMA1 KPNB1 ERN1 WT1 ERC2 PURA SLC6A6 THAP12 IQSEC1 ERG RAP1B RFX3 XRCC6 PIK3CB STAT5A PTPA SIPA1L1 RARA PLXNC1 PTK2B WNK1 SLC2A1 DENND1A LAPTM5 SIK2 KDM1A KALRN FGF14 YAP1 NCOA1 PDE10A CSK PPP1CA CDC34 LMTK2 TEK MPRIP TEAD1 NR4A2 CDYL ASH2L GATAD2A COPS6 CIC HNF1A PRDM16 RUNX2 RET AFDN PPP2R1A CUL1 ARID1A AGAP1 TSPAN14 MYT1 PTPN11 CMIP ITGB8 AFF3 BMAL1 APBB1 NCOA2 PLSCR3 PTPRF PRKAR2B WWTR1 HNRNPL COL1A2 POU4F3 ANK3 ETV3 PKN2 ATP13A1 ZNF84 ZCCHC2 TFAP2C MDM2 GLS ARHGAP25 CTBP1 FOXN3 BCL2L1 GLI2 IQGAP1 MAF1 ELL DMXL2 PIK3C2B SFSWAP PRKCB MKRN1 ADCY5 PPM1G PARD3 ZNF777 ITPR1 RAN PCLO STXBP5 PECAM1 TRPS1 MIDEAS MAPK8IP2 MED15 EP400 TRAF2 LATS2 EIF4B ERBIN SCHIP1 PPP2R5C IGF1R CASP8AP2 PIDD1 ZEB2 FRY CAMK2G ST3GAL2 RCC2 FOXC1 ARAF ANKS1B NOTCH1 KAT6A FRMD5 NOS1 DAB2IP OGT PLK1 MINK1 AKAP13 HIF1A KHDRBS1 AUTS2 ACTN1 WNT5A GNAQ MEF2D FOXO1 ARIH2 CACNA1A NFIA MAGI2 HCFC1 RAB3GAP2 RRM1 TBL1XR1 NDST1 BMPR2 VCP ELK1 SEMA4D MDM4 CEMIP2 FYN ARHGAP6 SEPTIN9 BHLHE40 MTOR CD86 ECE1 SPAG9 JADE2 FYB1 HERC2 PLCB1 SRC TENM4 RREB1 PRKAG2 CSNK1A1 HTT CREB1 CLIP2 MCL1 PSEN1 AHSA1 FBXO5 ARHGEF7 TAOK2 PRKN AIFM1 BNC2 ACVR1B UBR3 SPTBN1 ZNF608 RRAS2 RASA1 PPP2CA XYLT1 ARHGEF2 TRIM24 GRB10 AKT3 NF2 ARID1B YWHAG DLC1 CAMK2A USF2 RAP1GAP2 BCL3 DLL1 CRMP1 LRP1 ARHGAP26 UNC5D FUS PCNA SAMD4A PPP3CA HERC1 DDB1 RELN PDGFRB PAX5 MAP3K20 GATA1 PAX6 COL2A1 PTGS2 FNDC3B TLN2 AAK1 PAX8 CALD1 HIVEP3 ZNF331 ZNF496 LSAMP ATP2A2 SHH MTSS1 GNAZ AMOT MYCBP2 MED14 FAF1 DCC ROCK2 BRAF ARID5B HDAC9 TNIK ITGB1 CRK DLG1 TSC2 PROX1 MRTFA CDH8 NCOR2 UVRAG NR4A3 COP1 PRKAR1A TIAM1 USP1 RB1 KAT6B STK39 FLNA HDAC7 HMGB2 BCR CDK6 VMP1 CNTFR TAOK1 NUP153 UHRF1 PPP1R9B ARHGAP35 KAT2B TNRC6B PDIA3 HDAC2 CASZ1 PRMT5 ANP32A KDM5A RPL13 TENT4A PPP1CC TLN1 HK1 DPYSL2 NFATC3 PAK5 HSP90AB1 KDM6B SOCS7 IGFBP3 USP34 SMC1A MRC1 LASP1 DYRK2 PMP22 PLAGL1 KLF7 HIVEP1 LATS1 DUSP6 HNRNPR GRAMD1B UBE2I TTC7B EPS8 LDB2 RARG CSNK2B YWHAB XPO1 MAP3K2 DYRK1A PIK3CA RGS19 ARRB1 HIPK2 DIPK2B ABL1 KSR2 CCNA2 ST7 EZH2 CREBBP IFNA2 FST DNMT1 FRS2 HIVEP2 FLT1 CYLD FURIN EFNA5 USP9X TESK1 PRKD2 AEBP2 PRKACA FRYL ULK1 NFASC CDC37 TRAF4 SHB PLXNB2 NFATC2 MID1 RUVBL1 TP63 UBE2F ITSN1 FOXP1 PLXNA1 IRS2 PRP4K IGF2R SNRK CALM2 HNRNPUL1 AKT1 MAP3K12 MAP4K4 MNT TLK1 ROCK1 SMAD4 FGFR1 ELP1 POU2F2 CTNNB1 GNA12 RPS6KA5 SLC8A1 POU2F1 GRM5 RB1CC1 TCF4 NUCLEOLIN DBF4 GMDS SOX6 HNRNPM PKD1 NAV3 ELF3 AR PTPRM ANTXR1 ZNRF1 MAPKAPK2 CFLAR MAML3 HDAC4 SOS1 RAPGEF1 VCAN NEURL3 KHSRP MECOM FOXO3 EIF4E HGF CSNK1D SPIB PREX1 RPS27A EP300 CFAP46 CHD9 MYO9B BTG3
